Source: Rummagene, which extracts columns of genes from supplementary tables. Genes are given as human symbols even where the study used another organism, and not in the table's order.

Genes (1206): AADAC, ABCC8, ACER3, ACO1, ACTA2, ACTN2, ACTR2, ADAMTSL1, ADARB1, ADGRF5, ADPRM, ADSS1, AEN, AFF3, AFF4, AFG2A, AGO2, AGPAT5, AHI1, AIG1, AIRIM, AJUBA, AK9, AKT1S1, ALDH7A1, ANAPC1, ANGEL1, ANGPT2, ANKHD1, ANKLE2, ANKRA2, ANKRD10, ANKRD11, ANKRD12, ANKRD28, ANKRD36B, ANO2, ANPEP, AOC2, AOC3, AP1S3, AP5Z1, APBB2, APLF, APLN, APOE, APPBP2, ARFGEF2, ARHGAP10, ARHGAP18, ARHGAP29, ARHGEF12, ARHGEF2, ARHGEF28, ARHGEF7, ARIH2, ARL17B, ARL4C, ARL5B, ARMCX4, ARMCX5, ARRDC4, ASAP1, ASCC3, ASH1L, ASNS, ASTN2, ASXL1, ATF3, ATF7IP, ATG2B, ATM, ATOSA, ATP13A5, ATP1B1, ATP6V1A, ATP6V1C1, ATP6V1E2, ATP7A, ATP9B, ATRX, ATXN1, ATXN2, ATXN2L, AVIL, AVL9, AZIN1, B3GNT5, BACH1, BACH2, BBC3, BCAN, BCAR1, BCL2L11, BCL3, BCLAF1, BDNF, BEX2, BGN, BHLHE41, BLTP3A, BLTP3B, BMP2, BMP2K, BMP4, BMPR2, BOD1L1, BPTF, BRD1, BRD2, BTBD7, BTG1, BTG2, C10orf88, C16orf46, C18orf54, C19orf18, C1orf162, C1orf56, C2CD2L, C2CD3, C2CD4B, C3orf62, C5, C5AR1, C6orf58, CABLES1, CABP7, CALD1, CAMTA1, CARD8, CARD9, CARS1, CAVIN4, CBL, CBLB, CBS, CBX3, CBX4, CBX5, CC2D2A, CCAR1, CCDC121, CCDC125, CCDC174, CCDC186, CCDC50, CCDC85C, CCDC88A, CCDC88C, CCDC91, CCND2, CCNL1, CCNT2, CCSER2, CCZ1B, CD163L1, CD200, CD22, CD274, CD34, CD69, CDC14A, CDC27, CDC42BPA, CDC42EP1, CDK13, CDK5R1, CDKN1A, CDKN2B, CEBPG, CELSR3, CENATAC, CENPV, CEP120, CEP126, CEP135, CEP290, CEP295, CEP350, CEP95, CERK, CES2, CFAP251, CFAP263, CFAP300, CFAP54, CFAP69, CH25H, CHAC1, CHD2, CHD9, CHGB, CHIC2, CHKA, CHM, CIART, CIRBP, CITED4, CLCN3, CLCN4, CLCN5, CLCN6, CLDN1, CLDN11, CLEC4A, CLHC1, CLIP4, CLK4, CLMN, CLN8, CMTR2, CNNM2, CNOT3, CNST, COA1, COG3, COL12A1, COL27A1, CPEB4, CRACD, CREB1, CREB5, CREBRF, CREBZF, CRKL, CRY1, CSNK1A1, CSRNP1, CTH, CTNNAL1, CUL4A, CUX1, CUZD1, CXADR, CXCR4, CXXC5, CYFIP2, CYLD, CYP1A1, CYP2U1, CYTL1, DAB2, DACH1, DAPK3, DCAF17, DCAF8, DCP1B, DDB2, DDHD1, DDR2, DDX10, DDX3Y, DDX43, DDX50, DDX6, DENND4A, DESI2, DHRS3, DIDO1, DIO2, DIPK2B, DIS3L, DIS3L2, DLC1, DLG1, DLX2, DMD, DNA2, DNAH1, DNAI4, DNAJA4, DNAJB4, DNAJC18, DNAJC27, DNAL4, DOCK4, DOCK9, DOK3, DPF3, DPH5, DPY19L1, DPY19L2, DSC3, DUS4L, DUSP6, DYNC1LI2, DYSF, E2F7, EAF1, EEA1, EFCAB5, EFNA1, EFNB2, EGFL7, EIF2B2, EIF4B, EIF4G3, EIF5, ELAPOR1, ELAPOR2, ELL, ELOC, EMCN, EMP1, ENAM, ENC1, ENO3, EPAS1, EPB41, EPG5, EPHB1, EPN2, ERBIN, ERCC1, ERF, ESF1, ETNK1, ETS2, EVA1A, EVC, EVC2, EVI5L, EWSR1, EXD3, EXOC6, EXOSC6, EXT1, FAH, FAM107B, FAM110A, FAM111A, FAM120AOS, FAM149B1, FAM171A1, FAM221A, FAM24B, FAM3C, FAM53C, FAM86B1, FANCM, FAP, FASTKD2, FBXL13, FBXL16, FBXO22, FBXO28, FBXO32, FBXO38, FBXO39, FBXO9, FBXW4, FBXW7, FDXR, FGD4, FGFR1OP2, FHL2, FILIP1, FILIP1L, FJX1, FLNB, FLRT2, FMNL3, FN1, FNBP4, FNDC3A, FNIP1, FOSL2, FOXO1, FOXP1, FRA10AC1, FRMD4A, FRMD6, FRYL, FSD1L, FSTL5, GADD45A, GADD45B, GARIN6, GAS2, GAS2L3, GASK1B, GCFC2, GDAP1, GEM, GET4, GGA2, GIGYF2, GIPC2, GLIS2, GLIS3, GLS, GNG12, GNL3L, GOPC, GORAB, GOT1, GPAT4, GPC5, GPR137C, GPR176, GPRASP1, GRAP, GRK6, GSE1, GSK3B, GTF2H1, GUF1, GZF1, H2AC11, H2AC6, H2AC8, H2AJ, H2BC11, H2BC17, H2BC5, H2BC9, H4C8, HAPSTR1, HAS3, HAVCR2, HBEGF, HCFC2, HDAC9, HDIP1, HECTD1, HECW2, HELQ, HERPUD1, HES1, HEY1, HIP1, HIPK1, HIVEP1, HIVEP2, HIVEP3, HMCN1, HNRNPA1, HNRNPA2B1, HNRNPH1, HNRNPH3, HOOK3, HOXA2, HOXA3, HOXB9, HOXD1, HOXD10, HPS5, HRH4, HSD17B14, HSD17B2, HSPA4L, HSPBAP1, HYCC2, HYI, IARS1, IBA57, IFNB1, IFNL1, IGFBP7, IL13RA2, IL1A, ILKAP, IMMP1L, INPP4B, INPP5A, INTS6, INTU, IPMK, IPPK, IRAK2, IRF1, IRF2BP2, IRS1, ITCH, ITPKB, ITPRID2, JDP2, JMJD1C, JSRP1, JUP, KANSL1L, KCNJ2, KCNMA1, KCNT2, KCTD11, KCTD16, KDM4B, KDM5C, KDM6B, KHDRBS1, KIAA0753, KIAA1549, KICS2, KITLG, KLF10, KLF11, KLF12, KLF15, KLF4, KLHL15, KLHL24, KLHL28, KLHL4, KMT2A, KMT5B, KPNA5, KRCC1, KRT10, KRT18, KRT80, KRTCAP2, KSR2, L3MBTL1, LACC1, LAMA3, LARP1B, LARP6, LCAT, LCORL, LDLRAD4, LEKR1, LFNG, LIG4, LIMCH1, LIMS1, LIMS3, LINS1, LONP1, LONRF3, LPP, LPXN, LRRC27, LRRC32, LRRC37B, LRRC39, LRRC49, LRRC66, LRRC71, LRRN3, LSG1, LST1, LTB, LTBP2, LTO1, LUC7L, LURAP1L, LUZP1, LY6K, LYPD1, MACF1, MAFF, MAFK, MAGEB2, MAGI1, MAGI2, MAGOHB, MAP1LC3B, MAP2K3, MAP3K14, MAP3K7CL, MAP4, MAP4K5, MAPKAP1, MARK3, MAST4, MATR3, MBD5, MBD6, MBNL1, MBNL2, MBNL3, MCCC1, MCCC2, MCM7, MCTP1, MDM2, MED18, MED26, MEOX2, MERTK, METTL15, METTL22, METTL25B, METTL6, MEX3B, MGA, MGLL, MICAL2, MICALL2, MIMS1, MITD1, MKLN1, MMP19, MMP28, MOV10L1, MPHOSPH9, MPP4, MRRF, MSANTD3, MSR1, MTHFD2, MTHFD2L, MTMR1, MTMR10, MTO1, MTUS1, MUC20, MXD1, MYEF2, MYH10, MYLIP, MYO1B, MYO5A, MYRIP, MYSM1, N4BP3, NASP, NAT9, NBPF10, NCOR2, NDUFAF6, NDUFS1, NEB, NEDD4L, NEGR1, NET1, NEURL3, NF2, NFAT5, NFATC2, NFIB, NFIL3, NFKB1, NFKB2, NFKBIB, NFKBIE, NFX1, NFYA, NIBAN1, NIPBL, NISCH, NKTR, NMT2, NOCT, NOX4, NPIPB15, NR1D2, NR2E3, NR3C2, NRARP, NRG1, NRIP1, NRP2, NSG2, NSUN6, NTN4, NUP153, NUP58, NUPR1, ODC1, OGA, OGFRL1, OGT, OLAH, ORC5, OSBPL8, OSCP1, OSGIN1, OTUD4, OXTR, PACRGL, PALD1, PALM2AKAP2, PANK2, PAPLN, PAPPA, PAPPA2, PATL2, PAWR, PCCA, PCDH9, PCDHB10, PCID2, PCM1, PCMTD1, PCNP, PCSK1, PDE1C, PDE4C, PDE4D, PDE7B, PDGFA, PDGFB, PDGFC, PDLIM5, PEAR1, PELI2, PER1, PER2, PER3, PGF, PGM2, PHACTR2, PHF20L1, PHF21A, PHF8, PHGDH, PHLDA1, PHLDB2, PHTF2, PIAS2, PIBF1, PICALM, PIDD1, PIK3R1, PILRB, PIM3, PKN2, PLA2G4C, PLCB4, PLCD4, PLD1, PLD6, PLEKHG1, PLEKHH2, PLEKHM3, PLPP4, PMEPA1, POLH, POLI, POMZP3, POPDC2, POU2F2, PPARD, PPFIBP1, PPIA, PPIG, PPIL2, PPIL4, PPM1D, PPME1, PPP1R10, PPP1R15A, PPP1R16B, PPP2R2D, PPP2R5C, PPP4R3A, PPP4R3B, PPTC7, PRAG1, PREPL, PRICKLE2, PRKAB1, PRKAB2, PRKACA, PRKACB, PRKAG2, PRKCA, PRKCE, PRMT9, PRPF39, PRR4, PRRC2C, PRTG, PSAT1, PSMA3, PSMB7, PSMG4, PSPC1, PSPH, PSTPIP2, PTBP2, PTCHD4, PTEN, PTGFR, PTPN11, PTPN14, PTPN4, PTPRF, PTPRR, PVR, PWWP2A, PXDC1, QDPR, QKI, RAB30, RAB33B, RAB3B, RABGGTB, RAD52, RALGPS2, RAPGEF1, RAPGEF4, RARA, RASA2, RBBP4, RBFOX2, RBKS, RBM24, RBM4, RBM5, RBM6, RBMXL2, RBPMS, RC3H2, RCAN1, RCOR3, RDH13, RELB, REV1, REV3L, RFX2, RFX3, RGS12, RGS3, RGS5, RGS7, RHOBTB3, RIMKLA, RIMKLB, RIMOC1, RIOK3, RIT1, RLF, RMND1, RND1, RNF41, RNF6, RNMT, ROBO4, ROR1, RORA, RP9, RPL37, RPS27, RPS27A, RPS6KA2, RRAD, RRAGB, RSRC2, RTEL1, RTL9, RUNX1, RUNX1T1, RUSC2, RYBP, SAMD4A, SARNP, SART3, SATB2, SBF2, SBNO2, SCARF1, SCLY, SCN3B, SEC24A, SEMA3G, SEMA6B, SENP7, SENP8, SEPSECS, SERBP1, SERTAD2, SERTAD4, SESN2, SETD2, SETD5, SETDB2, SFPQ, SFT2D1, SFXN1, SGIP1, SH3RF1, SH3RF2, SH3TC1, SHB, SHISA3, SHMT2, SIAH1, SIGLEC5, SIK3, SIX4, SKIL, SLAMF8, SLC12A4, SLC12A6, SLC1A4, SLC1A5, SLC22A6, SLC25A25, SLC25A33, SLC38A1, SLC3A2, SLC44A5, SLC46A2, SLC4A7, SLC6A16, SLC7A1, SLC7A11, SLC7A5, SLC9A1, SLFN5, SMAD7, SMC3, SMC4, SMG7, SMN1, SMURF2, SNAP23, SNAPC1, SNRK, SNRNP48, SNRPN, SNX16, SNX5, SOCS4, SOCS5, SON, SOX18, SP140, SPATA18, SPATS2, SPDYA, SPEN, SPIRE1, SPNS2, SPRED2, SPRY4, SPX, SQSTM1, SRA1, SREK1, SRFBP1, SRSF10, SRSF3, SRSF6, SRSF7, ST3GAL6, ST7L, STAB1, STC2, STK32B, STK4, STK40, STX1A, STX3, STXBP3, SULF2, SULT1C4, SUPT16H, SUPV3L1, SYNE1, SYNJ1, SYTL2, TAB3, TACC1, TAF15, TAF1D, TANC1, TANK, TARS1, TBC1D15, TBC1D22B, TBC1D4, TBX18, TBX19, TCAF1, TCAF2, TCEAL7, TCEANC, TCF4, TCIM, TCP11L2, TEAD1, TEF, TENT5B, TEPSIN, TET2, TET3, TEX10, TFPI, TGFB2, TGIF2, THAP2, THNSL1, THSD7A, THUMPD2, TIE1, TIFA, TIGD6, TIMM44, TINCR, TLN1, TM2D1, TM4SF18, TM9SF3, TMEM106B, TMEM144, TMEM200A, TMEM217, TMEM234, TMEM260, TMEM267, TMEM67, TMEM79, TNFAIP2, TNFRSF10B, TNFRSF10C, TNFRSF10D, TNFSF15, TNFSF18, TNFSF4, TNIK, TNPO1, TNRC6C, TOGARAM1, TOP1, TOX2, TP53INP1, TPD52, TPM1, TPP1, TRA2A, TRA2B, TRAF1, TRAF3, TRAK1, TRAM2, TRERF1, TRIB3, TRIM25, TRIM33, TRIM37, TRIM54, TRIM69, TRIO, TRMT13, TRPC4, TRUB1, TSC22D2, TSC22D3, TSC22D4, TSGA10, TSHZ1, TSLP, TSPAN2, TSPAN5, TTBK2, TTC21A, TTC3, TTLL5, TTYH2, TUBE1, TUFT1, TULP4, TXNIP, TYW5, UACA, UAP1L1, UBE2J2, UBE3B, UBE3D, UBE4B, UBR1, UBXN7, UHMK1, ULK4, USHBP1, USP34, USP36, USP46, USP47, USP49, USP53, UTP14A, UTRN, UTY, UVRAG, VAPA, VASH1, VCF2, VCPIP1, VDR, VEGFA, VEGFD, VIP, VWCE, VXN, WASHC4, WDFY3, WDR26, WDR35, WDR73, WHAMM, WNK4, WWC2, XAF1, XBP1, XPNPEP3, XPO4, XPOT, YARS1, YOD1, YPEL2, YTHDC1, YTHDF3, YY1AP1, ZBED8L, ZBTB1, ZBTB10, ZBTB17, ZBTB18, ZBTB2, ZBTB25, ZBTB40, ZBTB46, ZBTB48, ZBTB6, ZC3H6, ZC3H7A, ZCCHC8, ZDBF2, ZDHHC11, ZDHHC17, ZDHHC21, ZEB1, ZEB2, ZFAND3, ZFP28, ZFP3, ZFP69B, ZFR, ZFX, ZFY, ZHX2, ZKSCAN1, ZKSCAN3, ZMAT1, ZMAT3, ZMYM5, ZNF101, ZNF117, ZNF132, ZNF134, ZNF14, ZNF140, ZNF155, ZNF175, ZNF19, ZNF217, ZNF223, ZNF23, ZNF256, ZNF267, ZNF276, ZNF277, ZNF286A, ZNF292, ZNF3, ZNF317, ZNF333, ZNF347, ZNF383, ZNF397, ZNF407, ZNF418, ZNF419, ZNF436, ZNF438, ZNF441, ZNF442, ZNF460, ZNF462, ZNF470, ZNF506, ZNF507, ZNF550, ZNF555, ZNF561, ZNF568, ZNF596, ZNF610, ZNF627, ZNF638, ZNF644, ZNF649, ZNF654, ZNF655, ZNF658, ZNF670, ZNF70, ZNF71, ZNF721, ZNF763, ZNF764, ZNF782, ZNF79, ZNF827, ZNF844, ZNF875, ZP1, ZSCAN12, ZSCAN31, ZSCAN32, ZSCAN9
Column: pone.0179758.s005.xls-S3_Table-Unnamed_3
Caption: defined as the top 500 down-regulated genes (>1.5 folds) in ECFCs-shRUNX1T cells described in **S3 Table**  The down-regulated genes in shRUNX1T1-ECFC cells compared with vector control cells (1.5 folds).(XLS)  Click here for additional data file

Paper: PMC5481149
